Gene lists read by software from the paper's tables and supplementary files (Rummagene). Names were converted to human gene symbols, whatever the organism studied; row order is not kept.

Genes (8): B2M, CCN1, CCN2, CDK6, MYC, NFKB1, PIEZO1, RELA
Column: CTM2-13-e1481-s001.docx-5-Gene
Caption: GC cohort, which includes 300 GC cases extracted from dataset GSE62254 (refer to Table **S1**)  Supporting Information  Click here for additional data file

Paper: PMC10659770
